Gene lists read by software from the paper's tables and supplementary files (Rummagene). Names were converted to human gene symbols, whatever the organism studied; row order is not kept.

Genes (12): ACADL, ADA, ADH1B, AOC2, CPT2, ENPP2, GPD1L, GPX3, GSTM5, P4HA3, PAFAH2, PTGIS
Column: BMRI2020-5974350.nxml--Genes
Caption: regression analysis and partial likelihood deviance (Figures 4(a) and 4(b)). As is shown in **Table 2**  The 12 prognosis-associated MRGsACADLENPP2GPX3PTGISADH1BGPD1LP4HA3PAFAH2CPT2ADAAOC2GSTM5

Paper: PMC7482003
